Paper: PMC8564018
Source: Rummagene, which extracts columns of genes from supplementary tables. Genes are given as human symbols even where the study used another organism, and not in the table's order.

Column: DataSheet1.docx-0-Gene
Caption: Click here for additional data file
Genes (20): ABCG2, CYP2B6, CYP2C19, CYP2C9, CYP2D6, CYP3A5, CYP4F2, DPYD, F2, F5, G6PD, GRIK4, HFE, MTHFR, SLC17A1, SLC22A12, SLCO1B1, TPMT, UGT1A1, VKORC1

Column: DataSheet1.docx-5-
Caption: Click here for additional data file
Genes (18): ABCG2, CYP2B6, CYP2C19, CYP2C9, CYP2D6, CYP3A5, CYP4F2, DPYD, G6PD, GRIK4, HFE, MTHFR, SLC17A1, SLC22A12, SLCO1B1, TPMT, UGT1A1, VKORC1
